Paper: PMC2786911
Source: Rummagene, which extracts columns of genes from supplementary tables. Genes are given as human symbols even where the study used another organism, and not in the table's order.

Column: 1471-2164-10-546-S1.XLS-FIleComplete-Gene_Symbol
Caption: was performed to identify genes exhibiting significant changes in expression during trout spermatogenesis. Among 782**1**  Additional file 1Differentially-expressed genes during trout spermatogenesis. A searchable excel file containing normalized expression data (Log-2 transformed), annotations, and information about "Expression cluster" (A to I), "Tissue-profiling" ("Testis" and "Gonad") and "Expression conservation" with mouse ("Not detected", "Expressed" or "Correlated") for all differentially-expressed trout clones. Annotation information provided contains the "Clone Name", the annotation status ("None", "Not confident", "Confident"), the "EST Name" retained for annotation, the corresponding "BLAT Score", "Matching type" ("Exonic", "Intronic" or "Intergenic"), the "Overlapping length" (base pairs; if < 0 corresponds to the distance from the closest gene) and the confidence index "n", the "original matched Ensembl gene ID", the corresponding "Gene Symbol" and "Description", the "Fish ortholog Ensembl gene IDs" and "Fish ortholog descriptions", the "Non redundant ID" (Ensembl Gene ID of fish orthologs according to the following species availability: Gasteosteus aculeatus, Danio rerio, Oryzias latipes or Takifugu rubripes), the "Mammalian ortholog Ensembl gene IDs" (for human, mouse and rat), the "Mammalian ortholog gene symbols" and "Mammalian ortholog gene descriptions" and the corresponding mouse "Affymetrix ProbeSets"  Click here for file
Genes (1356): AAAS, AAMDC, AASS, AATF, ABCA3, ABCC5, ABCD3, ABRAXAS1, ACAA1, ACAA2, ACAD10, ACAD9, ACADM, ACADS, ACAT1, ACAT2, ACMSD, ACO1, ACOT13, ACOT7, ACOX1, ACOX3, ACP6, ACSS3, ACTL6A, ACTL7A, ACVR1, ADA, ADAM23, ADH5, ADSL, ADSS1, AGAP3, AHCY, AIMP1, AIRIM, AK1, AKAP1, ALAD, ALDH1L2, ALDH2, ALDH6A1, ALDH7A1, ALDOB, ALG3, ALKBH1, ALKBH3, AMT, ANAPC1, ANAPC5, ANAPC7, ANGPT1, ANGPTL7, ANKRD39, ANKRD44, ANXA6, ANXA9, AP1AR, AP3B1, AP3D1, AP3M1, AP3M2, AP3S1, APBB1, APEH, APEX2, API5, AQP4, AQR, ARHGAP45, ARHGEF10, ARHGEF19, ARIH2, ARL1, ARL2, ARL2BP, ARL4C, ARL5B, ARMC3, ARMC6, ARPC1B, ARPC2, ARRDC2, AS3MT, ASB6, ASB9, ASCL2, ASL, ASNS, ASRGL1, ASS1, ATAD2, ATF1, ATG16L1, ATG2A, ATG4D, ATG9A, ATM, ATP11B, ATP1A1, ATP5F1C, ATP5F1D, ATP5MG, ATP5PB, ATP6AP2, ATP6V0D1, ATP6V1B2, ATR, ATRAID, AUTS2, B3GALT6, B3GAT1, BABAM1, BAG2, BAMBI, BAZ1A, BCCIP, BCKDHB, BCO1, BDNF, BIN2, BLMH, BOC, BOLA1, BOLA3, BORCS7, BRCC3, BRIX1, BROX, BSG, BTBD2, BTG4, BUD23, C11orf68, C12orf57, C14orf119, C17orf75, C1orf74, CA8, CAAP1, CACFD1, CADM4, CALML4, CALU, CAMK1D, CAND1, CAP1, CAPG, CARD11, CARHSP1, CASP7, CBFA2T2, CCDC47, CCDC61, CCDC80, CCN4, CCNB1, CCNB1IP1, CCNB3, CCNE2, CCNH, CCNI2, CCNJ, CCNL1, CCNT1, CCS, CCT2, CCT3, CCT5, CCT8, CD63, CDC25C, CDC37, CDC42BPB, CDC45, CDC5L, CDC6, CDH2, CDH3, CDK2, CDK2AP1, CDK4, CDK9, CDKAL1, CDKN3, CDT1, CEBPD, CELF4, CEMIP2, CENPI, CENPK, CEP120, CEP20, CERCAM, CETN3, CFAP298, CFAP69, CHD4, CHEK1, CHPT1, CHTF18, CIAPIN1, CIB1, CIP2A, CISH, CKS1B, CLASP2, CLEC16A, CLIC4, CLIP1, CLNS1A, CLP1, CLPP, CLPX, CLSTN1, CMTM4, CMTR2, CNDP2, CNOT1, CNOT4, CNOT9, CNP, COG1, COL16A1, COL1A2, COL5A1, COMMD4, COMMD8, COPE, COPS3, COPS5, COPS6, COPS7A, COPS8, COPZ1, COQ3, COQ6, CORT, COX15, COX17, CPE, CPOX, CPSF1, CPSF2, CPVL, CRLF3, CRTAP, CRYBA2, CSDE1, CSNK2B, CSRP2, CSTF1, CSTF2, CSTF3, CTDSP2, CTH, CTNNA1, CTNNBIP1, CTNNBL1, CTR9, CTSK, CTSL, CTSZ, CUL1, CUL2, CWC15, CXCL14, CXXC4, CYB561D2, CYBB, CYFIP1, CYP11A1, CYP2U1, DAB2IP, DAP3, DAPL1, DAZAP2, DBN1, DBR1, DCAF1, DCAF6, DCPS, DCTN2, DCTN3, DCUN1D1, DDB1, DDX10, DDX19A, DDX20, DDX4, DDX47, DDX56, DENND2B, DENND2D, DENND4B, DEPDC5, DEPTOR, DERL2, DET1, DFFA, DGCR6L, DGKD, DHDDS, DHFR2, DHPS, DHRS4, DHRS7B, DHRS9, DHX37, DHX57, DIS3, DIXDC1, DKC1, DLEC1, DMC1, DMD, DMRTA2, DMTN, DNA2, DNAAF5, DNAAF6, DNAH1, DNAH12, DNAH8, DNAH9, DNAI2, DNAJB13, DNAJB14, DNAJB2, DNMT1, DNPH1, DNTTIP2, DOCK2, DOP1A, DPEP1, DR1, DRC5, DTWD2, DTYMK, DUOXA2, DUS4L, DUSP11, DUT, DVL3, DYM, DYNC1LI2, DYNC2I1, DYNLL1, DYNLL2, DYNLRB1, E2F4, EAF1, ECD, ECE1, ECH1, ECHDC2, ECHS1, ECI1, ECPAS, EDEM3, EDF1, EEF1A1, EEF1G, EFCAB7, EFHC1, EFNB3, EFTUD2, EGFL8, EHD3, EHD4, EI24, EIF2AK4, EIF2B4, EIF2S1, EIF3B, EIF3CL, EIF3D, EIF3E, EIF3J, EIF3K, EIF3M, EIF4EBP2, EIF5A2, ELAVL2, ELMO1, ELMOD2, ELP1, ELP3, EMC7, EMC9, EMSY, ENOSF1, ENTPD2, EPCAM, EPRS1, ERN1, ERO1B, ESD, ETF1, ETFA, ETFB, ETNK1, ETNK2, EVI5, EXOC3, EXOC5, EXOSC2, EXOSC5, EXOSC6, EXOSC7, EXTL1, EYA3, F13A1, F8A2, FAAH2, FABP1, FABP3, FAH, FAM162B, FAM193A, FAM20B, FAM86B1, FANCD2, FAR1, FARS2, FARSB, FASN, FBP1, FBXL15, FBXO4, FBXW2, FCF1, FEN1, FERMT1, FGF13, FGGY, FH, FKBP11, FLCN, FLVCR1, FMNL3, FNDC3B, FOLH1, FOSB, FOSL2, FOXRED1, FRMD3, FRS2, FXR1, FXR2, FZR1, GAB3, GABARAP, GALE, GAMT, GANAB, GAPDH, GAREM1, GATAD1, GATB, GATD1, GBA1, GBA3, GBE1, GCA, GCC2, GCHFR, GCN1, GDF3, GEMIN7, GGCT, GGNBP2, GHITM, GINS2, GINS4, GLA, GLDC, GLOD4, GLRX, GLRX5, GLUL, GMCL1, GNAI3, GNB2, GNMT, GNPTG, GOLGA2, GOT2, GPN2, GPR132, GPR39, GPR63, GPX3, GRWD1, GSN, GSPT2, GSTA5, GSTK1, GTF2B, GTF2IRD1, GTPBP1, GTPBP10, GTPBP6, GUF1, GULP1, GYS1, H1-0, H2AZ1, H2AZ2, H3-3B, HAAO, HABP4, HACE1, HACL1, HADH, HADHA, HARS2, HASPIN, HAUS4, HCFC1, HEATR3, HEMK1, HEMK2, HEPH, HERC1, HERC4, HEXB, HEXIM1, HGD, HIF1A, HINT3, HM13, HNRNPR, HORMAD1, HOXA1, HPF1, HPSE, HS3ST5, HSD11B2, HSD17B14, HSD3B2, HSD3B7, HSDL1, HSPA13, HSPA14, HSPA5, HSPA9, HSPD1, HSPE1, HUWE1, HYI, IBA57, ID1, ID2, IDH3B, IDS, IER3IP1, IFT122, IFT22, IFT27, IFT54, IFT56, IGFBP4, IGFBPL1, IL13RA2, IL17D, ILF2, IMMP1L, ING1, INO80, INO80E, INPP1, INSIG2, INTS11, INTS13, INTS3, INTS5, INTS8, INVS, IQCB1, IQGAP1, ISYNA1, ITFG1, ITGA2, ITM2C, IWS1, JAKMIP1, JOSD2, KAT5, KCNK6, KCTD17, KIAA0930, KIF1B, KIF2C, KIF9, KIN, KISS1R, KLC1, KLHL15, KLHL29, KRAS, KRR1, L3HYPDH, LACTB, LANCL2, LAPTM4A, LARS1, LARS2, LBR, LCMT1, LDHA, LEO1, LEPROT, LGALS9B, LHX1, LHX3, LIG1, LIMD2, LIN9, LIPG, LMAN1, LMF1, LPAR1, LPAR3, LRRC58, LRRC59, LRRFIP2, LSM10, LSM7, LSR, LTBP3, LTV1, LUM, LZTFL1, MAD2L1, MAFB, MAN1C1, MAN2C1, MAP2K4, MAP3K15, MAP4K2, MAP4K3, MAPK10, MAPKBP1, MAPRE1, MBP, MBTPS1, MCAT, MCCC1, MCF2L2, MCM10, MCM2, MCM3, MCM4, MCM5, MCM6, MCM7, MDH2, MEAF6, MED22, MED25, MED28, MED7, METAP1, METAP2, METTL15, METTL23, METTL2A, MFAP2, MGAT4A, MIA, MIDN, MIER3, MIF, MIGA1, MINDY3, MKKS, MLC1, MLF1, MLYCD, MMP21, MNAT1, MOB3A, MOB4, MOCOS, MORC2, MPC1, MPP1, MRPL1, MRPL10, MRPL15, MRPL17, MRPL2, MRPL24, MRPL41, MRPL45, MRPL46, MRPS12, MRPS17, MRPS26, MRPS30, MRPS34, MSH2, MSH6, MSI2, MSMO1, MSRB2, MT-CO3, MTHFD1, MTMR14, MTREX, MTRF1, MVB12A, MVP, MYBBP1A, MYCBP, MYEF2, MYL9, MYO1A, MZT1, NAA25, NAA50, NAAA, NABP1, NADK, NAE1, NANP, NANS, NAP1L3, NAPG, NARF, NAT2, NAT8, NBEAL1, NBL1, NCAPD2, NCBP1, NCCRP1, NCSTN, NDC80, NDFIP1, NDFIP2, NDUFA8, NDUFAB1, NDUFAF1, NDUFAF4, NDUFB10, NDUFB2, NDUFV2, NEDD1, NEK2, NEK7, NELFCD, NEMF, NEMP2, NFIC, NFIX, NFYB, NHLRC3, NIP7, NIPA1, NIPA2, NKX3-2, NMD3, NME5, NME9, NOC2L, NOD1, NOL11, NOP53, NOP9, NOSIP, NPC2, NPHS2, NPM3, NR1H3, NR2C1, NRXN2, NSMCE1, NSUN2, NT5C1B, NT5C3A, NUB1, NUBP2, NUCLEOLIN, NUDCD3, NUDT1, NUDT15, NUDT2, NUDT3, NUDT6, NUDT7, NUP155, NUP160, NUP205, NUP43, NUP62CL, NUP98, NXN, ODC1, ODR4, OGFOD1, OGT, OLFML1, OPRM1, ORC1, ORC2, ORC5, ORMDL2, OSTM1, OTULIN, OVCA2, P4HB, PA2G4, PABIR3, PABPC1L, PABPC4, PABPN1, PADI3, PAIP1, PAK4, PANX2, PARP1, PARP11, PARP2, PCBD2, PCCB, PCGF2, PCK2, PCLAF, PCNA, PCSK2, PDCD11, PDCD5, PDCL3, PDE1B, PDE4C, PDE7A, PDLIM1, PDP1, PDPK1, PELI3, PELO, PEPD, PERP, PGAM2, PGD, PGK1, PGLS, PGM1, PGM2, PGS1, PHB2, PHOSPHO2, PHYHIP, PIAS4, PIF1, PIGF, PIGU, PIH1D1, PIK3C3, PIK3R4, PIM3, PIN1, PIN4, PIP4K2B, PIR, PLA2G15, PLAT, PLCG1, PLD6, PLEKHB2, PLIN2, PLK4, PLPP5, PMPCA, PNKD, PNKP, PODN, POGLUT2, POLA2, POLB, POLD1, POLD2, POLD3, POLR1C, POLR1F, POLR2D, POLR2I, POLR3A, POLR3B, POLRMT, POMC, POMP, POP7, POR, PPA2, PPCDC, PPIC, PPIE, PPIG, PPIH, PPIL1, PPIL3, PPM1A, PPM1G, PPM1J, PPOX, PPP1R7, PPT1, PQBP1, PRIM1, PRKAG1, PRKAR2B, PRKD2, PRKRIP1, PRMT5, PROK2, PRPF18, PRPF3, PRPF31, PRPF8, PRRC2B, PRSS23, PSAPL1, PSD4, PSMA1, PSMB2, PSMB5, PSMB6, PSMB7, PSMC2, PSMC3, PSMC6, PSMD12, PSMD13, PSMD14, PSMD5, PSMD7, PTCD2, PTEN, PTGES2, PTGR3, PTPN3, PTPN9, PTPRB, PTS, PUM1, PUS10, PUS3, PUS7, PVALB, PXMP2, PXYLP1, PYCR3, PYGB, PYGL, PYROXD2, QPRT, QRSL1, QSOX2, QTRT1, R3HDM4, RAB1A, RAB24, RAB28, RAB37, RAB3B, RABEP1, RABGAP1L, RAC3, RAD18, RAD9A, RAE1, RALA, RAN, RANGRF, RAP1GDS1, RAPGEF3, RARA, RARS1, RASGRP1, RBBP5, RBKS, RBL2, RBM17, RBM46, RBM47, RCC1, RD3, RECQL4, RECQL5, REV1, RFC3, RFC4, RFK, RGS3, RHAG, RHBDF2, RHEBL1, RHOQ, RHPN1, RIC8B, RIDA, RIOX2, RIPK1, RMDN1, RNASEH1, RNF10, RNF113B, RNF144B, RNF185, RNF32, RPA3, RPA4, RPAP2, RPAP3, RPF2, RPIA, RPL11, RPL18, RPL27A, RPL3, RPL31, RPL36, RPL37, RPL3L, RPL4, RPL9, RPLP2, RPN1, RPN2, RPRML, RPS10, RPS13, RPS19, RPS2, RPS4Y2, RPS6, RPS6KA1, RPS6KA5, RPS7, RPSA, RPUSD4, RRN3, RRP12, RRP9, RRS1, RSL24D1, RSPH1, RSRC2, RTKN, RTTN, RWDD1, SAE1, SAR1A, SARS2, SART3, SCAMP4, SCARB1, SCARB2, SCLY, SCOC, SDC2, SDHC, SEC13, SEC24D, SEC61B, SELENOM, SENP1, SENP3, SERHL2, SERINC1, SERINC5, SERPINE2, SERPINF1, SESN1, SETD4, SF3A1, SF3A3, SF3B1, SF3B2, SFRP2, SFSWAP, SGCG, SH3BGRL3, SH3BP2, SH3GL3, SH3YL1, SHQ1, SIAH1, SIK2, SIX1, SLC12A4, SLC12A9, SLC1A1, SLC22A2, SLC25A11, SLC25A20, SLC25A3, SLC25A37, SLC26A11, SLC2A2, SLC2A4RG, SLC30A1, SLC35F5, SLC35F6, SLC39A1, SLC40A1, SLC44A4, SLC5A5, SLC66A1, SLC66A3, SLC6A15, SLC7A11, SLC8A3, SLIT3, SLITRK6, SMAD7, SMARCA5, SMARCD3, SMC2, SMC4, SMIM19, SMN2, SMOX, SMTN, SNAP29, SNIP1, SNRPA, SNRPB2, SNRPE, SNU13, SNX15, SNX2, SNX22, SNX7, SOCS1, SOD3, SOX11, SOX17, SPAG6, SPATA18, SPC24, SPG11, SPG7, SPHKAP, SPR, SPTAN1, SPTLC1, SQOR, SRD5A3, SRF, SSBP1, SSC4D, SSNA1, SSR2, SSR3, SSRP1, ST3GAL4, ST6GALNAC2, STAG1, STARD10, STARD3NL, STIP1, STK11, STK31, STK40, STON1, STRBP, STT3A, STUB1, STX6, STXBP2, SUB1, SUCLG1, SUDS3, SUMF2, SUMO1, SUPT3H, SYK, TADA1, TADA3, TAF10, TAF2, TAF3, TAGLN, TALDO1, TAMALIN, TARS1, TASP1, TATDN2, TBC1D2, TBX1, TCAF1, TCF23, TCF7, TCN2, TCP1, TCTA, TDO2, TEAD4, TEX10, TEX11, TF, TFIP11, TFPI2, TGFBR3, TGFBRAP1, TGM2, THAP12, THAP4, THG1L, THNSL2, THOC5, THOP1, THUMPD1, THUMPD3, TIMM23B, TJP3, TM2D3, TM9SF1, TM9SF2, TMBIM6, TMED10, TMED2, TMEM131, TMEM145, TMEM38A, TMEM38B, TMEM50A, TMEM53, TMEM70, TMEM9B, TMPRSS6, TNFRSF6B, TNNI3K, TOE1, TOGARAM1, TOLLIP, TOP2A, TOPBP1, TOR1B, TP73, TPGS1, TPM1, TPM3, TPRA1, TPTE, TRA2A, TRABD, TRAM2, TRIB2, TRIM23, TRIM59, TRIP12, TRIP13, TRIP4, TRMT11, TRMT5, TRMT61A, TRPT1, TRUB1, TRUB2, TSC2, TSFM, TSKU, TSPAN6, TTC1, TTC4, TUBB1, TUBD1, TUBGCP2, TULP3, TWF1, TXLNB, TXNIP, TXNRD3, TYMS, UBA1, UBA52, UBAP2L, UBE2B, UBE2F, UBE2S, UBE2T, UBE2Z, UBE3A, UBE4B, UBIAD1, UBR5, UCHL1, UFD1, UNC50, UNG, UQCRC1, URI1, UROD, USP26, USP28, UTP14C, UTP3, UTP4, VAPA, VARS1, VCP, VDAC1, VHLL, VMA12, VMA22, VMO1, VPS18, VPS41, VPS45, VRK1, VRK3, VWDE, WBP4, WDFY2, WDR1, WDR12, WDR3, WDR35, WDR4, WDR43, WDR76, WDR82, WEE1, WHR1, WIPI2, WLS, WRAP73, WTAP, XBP1, XPO4, XRN2, XYLB, YBX1, YIPF5, YJU2, YPEL5, YRDC, YTHDF2, ZC3H15, ZDHHC4, ZFAND2A, ZFAND4, ZFP36L2, ZFPL1, ZFYVE19, ZFYVE9, ZMPSTE24, ZNF521, ZNF536, ZPR1, ZW10
